Paper: PMC13724258
Gene lists read by software from the paper's tables and supplementary files (Rummagene). Names were converted to human gene symbols, whatever the organism studied; row order is not kept.

Column: 41593_2026_2419_MOESM4_ESM.xlsx-S10_-_rare_MisB-gene
Genes (11): DST, QRICH1, CACNA1A, SYNE1, NIPBL, ANK3, AP1G1, MSANTD4, CHD8, ZMYM2, BRWD1

Column: 41593_2026_2419_MOESM4_ESM.xlsx-S18_-_AF_and_RR-gene; 41593_2026_2419_MOESM7_ESM.xlsx-Fig3a-b-gene; 41593_2026_2419_MOESM7_ESM.xlsx-Fig3c-gene
Genes (36): CACNA1A, WWC1, TEP1, SETD1A, ELF1, CELSR3, DST, SCUBE1, DNAH10, ABCD2, ULK1, ADIPOR2, TTC21B, AP1G1, RBSN, LPIN1, ANK3, ZMYM2, PKD1, JAK2, PRRC2A, ACACB, CEP95, BRWD1, BCAN, LRTM3, CARMIL2, COL13A1, CHD8, AKAP1, DNAH9, ARHGAP5, NIPBL, SYNE1, QRICH1, MSANTD4

Column: 41593_2026_2419_MOESM4_ESM.xlsx-S19_-_Bayes_factors-gene
Genes (37): MSANTD4, CACNA1A, CHD8, PRRC2A, JAK2, SYNE1, CFB, DST, ADIPOR2, ANK3, WWC1, AKAP1, RBSN, TEP1, DNAH10, DNAH9, BCAN, CEP95, NIPBL, ULK1, LPIN1, PKD1, ZMYM2, QRICH1, TTC21B, ELF1, ABCD2, ACACB, COL13A1, ARHGAP5, CARMIL2, SCUBE1, CELSR3, SETD1A, LRTM3, BRWD1, AP1G1

Column: 41593_2026_2419_MOESM4_ESM.xlsx-S20_-_Geneset_FET-OCD; 41593_2026_2419_MOESM6_ESM.xlsx-Fig2d-hcOCD; 41593_2026_2419_MOESM7_ESM.xlsx-Fig3c-OCD_1
Genes (12): CHD8, DNAH9, ZMYM2, SETD1A, ADIPOR2, QRICH1, TEP1, ACACB, SCUBE1, LRTM3, BRWD1, JAK2

Column: 41593_2026_2419_MOESM4_ESM.xlsx-S20_-_Geneset_FET-CTD; 41593_2026_2419_MOESM6_ESM.xlsx-Fig2d-hcCTD; 41593_2026_2419_MOESM7_ESM.xlsx-Fig3c-TD_1
Genes (10): PKD1, ULK1, QRICH1, ARHGAP5, CELSR3, DST, SETD1A, DNAH9, NIPBL, WWC1

Column: 41593_2026_2419_MOESM4_ESM.xlsx-S20_-_Geneset_FET-OCDCTD; 41593_2026_2419_MOESM6_ESM.xlsx-Fig2d-hcOCDCTD; 41593_2026_2419_MOESM6_ESM.xlsx-Fig2e-gene; 41593_2026_2419_MOESM7_ESM.xlsx-Fig3c-OCDTD_1
Genes (34): BRWD1, RBSN, ULK1, LPIN1, ACACB, JAK2, AKAP1, SYNE1, TEP1, PRRC2A, ANK3, ABCD2, QRICH1, CEP95, ARHGAP5, CACNA1A, LRTM3, CARMIL2, MSANTD4, COL13A1, SCUBE1, BCAN, TTC21B, DNAH10, AP1G1, ADIPOR2, CHD8, DNAH9, NIPBL, PKD1, ELF1, SETD1A, ZMYM2, DST

Column: 41593_2026_2419_MOESM4_ESM.xlsx-S20_-_Geneset_FET-ASD_NDD; 41593_2026_2419_MOESM7_ESM.xlsx-Fig3c-ASD_NDD_1
Genes (419): MBD5, KANSL1, RAD21, CTNNA2, PACS2, ZMYM2, KDM5C, VAMP2, ZMYND8, IRX5, PHIP, UNC13A, BCKDK, SON, RAI1, DMPK, STAG1, SLC9A6, PHF2, ADSL, KDM2B, KCNB1, PABPC1, SPAST, SNX14, CPSF7, SHANK2, CUX2, CYP27A1, KLHL20, DLG4, VPS13B, ZNF292, KMT5B, HERC2, SUPT16H, ZMYM3, CASK, HNRNPH2, FRYL, DIP2A, GABRB2, ANK2, CACNA1E, UBE3A, TSHZ3, CHD3, DLL1, NF1, MAGEC3, H4C5, CSNK1G1, FBRSL1, KATNAL2, SLC45A1, RORB, FRMPD4, TRIP12, PIK3R2, POU3F3, SETD5, ANP32A, XPC, SRPRA, EEF1A2, CAMTA2, ZBTB21, RSRC1, ATP1A1, FOXG1, CHKB, ARHGEF9, SHANK3, MTSS2, MACF1, HDLBP, AUTS2, TAOK1, NACC1, PAX6, AP1S2, TBX1, LDB1, PHF12, TSC1, PTPN11, TANC2, CDK19, NRXN2, HNRNPU, ELP2, TBL1XR1, BRAF, CAMK2A, ABCE1, CHD7, RALA, WAC, LNPK, DSCAM, NR4A2, KMT2E, AHI1, TBC1D23, TTI2, PRKD1, DDX23, FOXP1, PPFIA3, LZTR1, UBR1, PPP3CA, GNB2, CUL4B, SGSH, CERT1, CNOT1, TRPM3, NFIB, WDFY3, NLGN4X, RERE, PTCHD1, ZBTB7A, CDK13, MEF2C, AP2S1, NLGN3, CDH2, TM9SF4, CREBBP, VEZF1, TLK2, ZBTB18, ANKRD17, RNF135, RUNX1T1, CORO1A, TSHZ1, HRAS, CSNK2B, TM4SF20, SMARCA2, ARF3, NCKAP1, IQSEC2, RORA, ZFHX3, ASXL3, NRXN1, ACTB, DYNC1H1, H4C11, SLITRK2, HNRNPK, TBR1, EBF3, SYNGAP1, RFX3, PRPF8, INTS1, MED13, TAF1, ANKS1B, KIF1A, MKX, PPP5C, HECTD4, PCCA, HERC1, SATB2, PHF8, SETD1A, NTNG2, AHDC1, KIF5C, SCAF4, HDAC4, SMC3, CELF4, DHCR7, GIGYF2, TRIO, SOX6, HNRNPUL2, PPP1R9B, KDM6B, NBEA, KCNH1, PPM1D, KPTN, KMT2C, PRODH, DHX30, RLIM, MYCBP2, OCRL, DEPDC5, WASF1, ALDH1A3, GRIN1, H3-3B, DDX3X, PACS1, GNAI1, NAA10, CHD8, SRRM2, HEPACAM, CHAMP1, TCF20, ANKRD11, BCORL1, GFAP, C12orf57, PRR12, SCN2A, BAZ2B, NIPBL, SOS2, SPTBN1, ARX, PTEN, ADGRL1, BRSK2, SMARCC2, PTK7, PPP2CA, TSC2, FBXO11, SOX5, AFF2, PHF3, PAK1, TRIM8, CLCN4, KDM3B, HDAC8, ATP2B1, PCCB, BICRA, CSDE1, HNRNPD, CCNK, FMR1, RELN, RALGAPB, TAF4, MED12L, GALNT2, PSMD11, EP300, DEAF1, CTNNB1, FRMD5, PTPN4, GIGYF1, NOVA2, SIN3A, HNRNPR, MSX2, FGF13, EHMT1, NR2F1, ZSWIM6, ATRX, HIVEP2, CNOT3, PRR14L, PAX5, CTCF, YWHAG, NFIX, CELF2, PCDH19, ARID1A, CBX1, RAC1, NUP155, YY1, TBCEL, CAMK2B, KMT2A, SCN1A, GRIA3, ANK3, GRIA2, USP9X, WDR26, CACNA1A, ACY1, NLGN2, MSL3, ZNF462, MAGEL2, TCEAL1, UBAP2L, ALDH5A1, H1-4, CHD2, SYT1, KAT6A, ATP1A3, CAPRIN1, CASZ1, GRIN2A, PPP2R5D, NR3C2, PSMD12, NEXMIF, SYN1, PDZD8, RFX4, RHEB, NRXN3, RPS6KA3, PJA1, NSD2, GABBR2, SCN8A, ARID1B, ELAVL3, NTNG1, SRCAP, CTR9, USP7, NAA15, PAH, CEP290, GABRA3, UPF3B, KDM5B, TRIM23, DOLK, CHD1, TRAF7, ADNP, SETBP1, SKI, CACNA2D3, SIK1, RFX7, ZMIZ1, STXBP1, TCF7L2, TCF4, MAP1A, SLC6A1, NCOA1, PUF60, POGZ, EIF3G, SLC9A1, ARID2, SIN3B, PSMD6, ASH1L, CACNA1C, SATB1, SMC1A, POLR3A, HUWE1, SRSF1, AGO2, KCNQ3, NSD1, TRRAP, POMGNT1, MECP2, RIMS1, KIAA0232, DYRK1A, ZFX, HOXA1, POLR2A, SETD2, CSNK2A1, TFE3, RIMS2, GABRB3, NTRK2, FOXP2, ZBTB20, ACTL6B, MBOAT7, ALG6, TLE3, DMD, BCL11A, CUL3, BRWD3, HCFC1, H4C3, SETD1B, TBCK, MYT1L, TET3, SMARCA4, LRRC4C, IRF2BPL, CDK8, CNTNAP2, CAMK2D, CIC, MTOR, CNKSR2, WDR5, GATM, DPYSL2, DHX9, PHF21A, GRIN2B, TEK, CDKL5, MEIS2, DNMT3A, MED13L, TTN, TRAPPC6B

Column: 41593_2026_2419_MOESM4_ESM.xlsx-S20_-_Geneset_FET-Unnamed_29; 41593_2026_2419_MOESM7_ESM.xlsx-Fig3c-Unnamed_22
Genes (255): MED13, RORB, AHDC1, TAF4, TANC2, AMH, NAV3, CACNA1D, PIK3CA, MRFAP1, SBNO2, ZNF292, KIF1B, PPP1R9B, PSMD11, GABRA1, KDM3B, XPO1, SMARCA2, CHD3, SPEN, SHANK3, IRF2BPL, NRXN3, POGZ, ZBTB20, MED13L, AP2S1, KCNMA1, ATG9B, ASXL3, LRRC4, C3, ZMYM2, PAPOLG, SVEP1, KDM6B, PPP1CC, FOXP1, NAA25, UBR1, CUX2, KCNJ6, PHF21A, AGO4, LMTK3, EIF3G, MYB, AP3D1, GPR4, WAC, CHD2, MADD, DEDD, DSCAM, ITPR3, DIP2C, RFX3, EBF3, USP49, STRIP1, ADNP, RUSC1, CELF1, PBX1, NF1, CAPRIN1, PAX5, HNRNPD, CSNK1E, CPD, STXBP1, PAPOLA, PTGDR2, GOLGA4, SIN3A, ARIH1, CYLD, CASKIN1, SLC9A3, ATG13, DNMT3A, H3-3A, NACC1, ROPN1, PRDM16, EXT1, KCNH7, TFAP4, MSANTD2, CTCF, SYNCRIP, DEAF1, CSNK2A1, ZMYND8, DLL1, PRH1, PHLDB1, SYNGAP1, BCL9, RUNX1T1, KMT2A, GIGYF1, SHANK2, NRXN1, PLXNA1, ANKRD11, RAB11FIP4, KCNQ3, MCOLN1, ITSN1, DYRK1A, ATP1A3, ATP2B2, HECTD4, PRR12, ADCY5, SYK, ANK2, YWHAZ, HAPSTR1, GABBR2, CENPV, UBR5, NIPBL, TSC1, PCSK2, CLPTM1, SCAPER, TLE3, BRSK2, CACNA1E, SKI, ARID1B, CABP1, ZNF462, PHF2, CAMK2A, SRP9, TAOK1, CTNNA2, GRIA2, PTEN, PTPRF, DPYSL2, TRAF2, GRIN2B, HDAC4, MAPK8IP3, TRIP12, CGREF1, ARHGAP32, CORO1A, PACS1, NOTCH1, ZMYND11, AP3B2, MEIS2, SNRNP200, MLXIP, MBD5, PPARG, FEZF2, ACLY, ELAVL3, SPAST, SETD1B, HNRNPUL2, DIP2A, METTL2A, CYFIP2, OBSCN, ZBTB21, TBR1, GATA5, CDK13, KPNA1, PHF12, ASH1L, MYO18A, TRIM39, MED23, NCKAP1, NAA15, TNPO3, SCN2A, CELF4, CSDE1, ANKH, CELF2, CELF3, RTN4RL2, CHD8, KMT5B, TNRC6B, NSD1, CAMTA2, TLK2, DYNC1H1, KIAA0232, VEZF1, FBXO11, INTS3, APBB1, KCNB1, CTNNB1, MKX, ZBTB1, DLG4, INO80D, TBCEL, MYT1L, CREBBP, SRPRA, TBL1XR1, RALGAPB, CUL3, TCF4, SCN1A, MEF2C, KMT2C, ACIN1, EHMT1, KIR3DL2, AUTS2, ACVR2A, SLC6A1, DMPK, PSMD12, EFTUD2, MARK2, HNRNPU, SATB2, TLE4, SETBP1, KDM5B, CTR9, PPP2R5D, BTBD10, BTG3, TCF20, FAM120A, SETD5, ATP4A, RAI1, CASZ1, YWHAG, SYT1, QRICH1, GABRB3, SLC6A2, SMARCC2, SLC15A3, MRTFA, TCF7L2

Column: 41593_2026_2419_MOESM4_ESM.xlsx-S20_-_Geneset_FET-Unnamed_30; 41593_2026_2419_MOESM7_ESM.xlsx-Fig3c-Unnamed_25
Genes (285): IQSEC2, PHF21A, OGT, PPP1CB, EFTUD2, SHANK3, CHAMP1, CHD7, SETD5, SETD1A, NAA10, SOX11, BRPF1, KDM5C, HECW2, MMGT1, PTEN, SCN1A, WDR45, MECP2, ZNF292, PIK3R1, CACNA1A, SLC6A1, KCNQ3, DHDDS, FGF12, PTPN11, NSD2, KIDINS220, BCL11A, DSP, COL2A1, HNRNPD, MTOR, ARID2, GRIA2, KIF1A, NEXMIF, HUWE1, FOXP2, ARID1B, H1-4, TRRAP, SRRM2, SMC1A, KCNA2, GRIN2B, CDK8, ARHGAP35, SET, SCN8A, RPS6KA3, KCNK3, ERF, MBD5, COL6A1, EEF1A2, ASXL1, PRR12, ANKRD11, TRIP12, ATP6V1A, TCF7L2, STXBP1, SPAST, POGZ, SYT1, ABL1, PACS2, CAMK2G, PRKAR1B, GABRB3, CHD8, USP7, MED13L, TAF1, NR4A2, ITPR1, CLCN4, HNRNPU, DDX3X, MEIS2, ODC1, KAT6A, CACNA1E, MORC2, PPP2R5D, QRICH1, SMARCA4, SYNGAP1, KIF5C, AUTS2, SAMD9, COL4A1, RHOBTB2, GATAD2B, ATP6V0A1, H3-3A, HK1, CERT1, TLK2, GABRB2, GNAI1, NAA15, MSL2, SLC35A2, KLF7, MFN2, RAI1, CTNNB1, FBXW7, SATB1, PRPF8, CBL, NFIX, PHIP, ZMYND11, DEAF1, SATB2, CAMTA1, TAB2, TBL1XR1, AGO1, KAT6B, PPP2CA, DNM1, WAC, KMT5B, KMT2D, BCL11B, MYCN, HDAC4, USP9X, CAMK2B, GABRA1, DPF2, TRPM3, KCNQ2, DNM1L, TAOK1, PUF60, MYT1L, CDKL5, GNAO1, COG4, AHDC1, AMER1, WDR37, PPP2R1A, KCNH1, PIK3CA, PURA, SPTAN1, KCNB1, EBF3, ZEB2, MIB1, MEF2C, MN1, SNAP25, DLG4, ADCY5, PIK3R2, TCF4, NACC1, MAP3K7, MAP2K1, TRIO, SMAD4, MSL3, SOX5, DYNC1H1, SCN2A, SRCAP, SHOC2, TMEM106B, DYRK1A, CHD4, FOXG1, HIVEP2, KRAS, RIT1, CHD2, PDHA1, CNOT3, HRAS, CACNA1G, SOX10, ADNP, GNB1, TFE3, KMT2E, GRIN1, CLTC, CACNA1C, KIF11, WDR26, SIN3A, SMARCB1, KDM6B, EHMT1, CTBP1, U2AF2, CSNK2B, RAC1, CREBBP, ZNF148, FBN1, NOTCH1, NSD1, ATP1A3, KCNT1, PCDH19, PHF6, SLC2A1, KDM6A, SPEN, PSMC5, KMT2C, GIGYF1, STAG2, GRIN2A, SETBP1, KDM5B, ZBTB18, ATRX, CTCF, GATA3, MAST1, BCOR, KMT2A, SETD2, CASK, PPM1D, ZFHX4, NFIA, KANSL1, AFF3, FOXP1, YY1, KMT2B, VAMP2, PBX1, CNKSR2, ZBTB20, MED12, PACS1, DDX23, RERE, CSNK2A1, BRAF, DNMT3A, FBXO11, UBE3A, NR2F1, CDK13, SMARCA2, UPF1, TCF20, RAB14, ARID1A, ARF1, TRAF7, GNAS, PTCH1, ZC4H2, SON, FGFR3, UBTF, HDAC8, SKI, POU3F3, LZTR1, CHD3, HNRNPK, KCND3, ASXL3, GNB2, AP2S1, IRF2BPL, MAGEL2, EP300, FGFR2, ALG13

Column: 41593_2026_2419_MOESM4_ESM.xlsx-S20_-_Geneset_FET-CHD
Genes (60): PTPN11, RPL5, HDAC7, RABGAP1L, KDM5B, AHNAK, CHD7, JAG1, PCBP3, MYH6, ANKRD11, SMAD2, SVEP1, LHX2, CDK13, KMT2D, NKX2-5, GATA6, NODAL, ZEB2, NAA15, FOXC2, RAF1, ZIC3, SMARCC1, PPL, BRAF, U2SURP, PTEN, PPP1R12A, TBX1, NR6A1, DDX3X, KRT13, NGFR, TBX5, LZTR1, RBFOX2, CACNA1A, GANAB, NOTCH1, NSD1, CLUH, POGZ, RIT1, TSC1, CHD4, GATA4, TBX18, EP300, MYRF, ACTB, KDR, FLT4, SMAD6, ITSN2, KLF2, CUL3, CTNNB1, SOS1

Column: 41593_2026_2419_MOESM4_ESM.xlsx-S20_-_Geneset_FET-SCZ; 41593_2026_2419_MOESM7_ESM.xlsx-Fig3c-SCZ_1
Genes (34): H1-4, GRIN2A, AKAP11, EIF2S3, KDM6B, PCLO, CACNA1G, MAGI2, STAG1, ZNF136, RB1CC1, MAGEC1, XPO7, ANKRD12, SRRM2, FAM120A, DAGLA, OR4P4, TRIO, SV2A, SLF2, HERC1, ZMYM2, GRIA3, SLC22A11, CUL1, NR3C2, PREP, SETD1A, HCN4, SP4, DNM3, ASH1L, SOBP

Column: 41593_2026_2419_MOESM4_ESM.xlsx-S20_-_Geneset_FET-OCD_GWAS; 41593_2026_2419_MOESM7_ESM.xlsx-Fig3c-OCD_GWAS_1
Genes (242): SLC17A2, DAG1, NISCH, H3C8, PBX3, AURKB, TRIM10, RSBN1, IP6K2, OR12D2, SFTA2, ST13, OR2B6, GPX5, OR11A1, TCTA, TMX2, ITIH3, ZDHHC5, DNAJB7, ATP1B1, CLP1, VARS2, H4C4, NKAPL, USP19, ATP5MC1, TSNARE1, GPX1, ADA, PCDHGA2, HES7, SERPING1, H1-2, H2AC14, OR12D3, DNAH1, H3C3, HFE, USP4, ZKSCAN4, OR2I1, ACSF2, PSORS1C2, METTL14, CYP21A2, IHO1, NICN1, H1-6, STIMATE, NDUFAF3, TMEM165, MST1R, PABPC1L, TAF7, SELENOH, CCDC71, SRD5A3, C6orf15, QARS1, H2BC17, OR2W1, CSRNP3, H2BC1, H4C12, NKX2-4, MON1A, WDR6, IMPDH2, RABEPK, C3orf62, MAGI3, H1-1, FANCL, H2AC4, RHOA, SLC25A17, CADM2, P4HTM, SYNE1, BTN3A3, UNC5D, UBD, H3C11, TRAIP, SLC13A4, OR2J2, H2BC10, MAPKAP1, PHTF1, MAS1L, GRIK3, SCN2A, OR2J1, SLC25A2, PARP8, H2BC11, H2AC13, TUBB, H2AC17, H4C8, ZNF165, BTN3A2, H3C1, PCDHB15, BTN1A1, DALRD3, MED19, TEX47, LSAMP, PPP1R11, PCDHGA1, MANBA, MUCL3, CEP135, H2AC1, UBE2Z, ZSCAN12, H4C11, GIP, ZNF804B, H3C2, H3C10, NCKIPSD, FLOT1, OR2H1, H2BC4, ARIH2, HLA-B, PCDHB14, TCF19, CHADL, YPEL4, ADGRB1, SLC26A6, PRSS16, SNF8, CDHR4, ZSCAN23, CELSR3, GABBR1, TMEM107, BSN, H2AC11, PBX2, H2AC16, H1-5, IER3, MAP1LC3B, OR5V1, ABT1, PSORS1C1, H2AC12, ZSCAN9, STPG2, VAMP2, STIMATE-MUSTN1, QRICH1, ZKSCAN3, PGBD1, FOXP1, ALOXE3, YWHAB, PPP6C, PCDHGA3, BORCS6, OR2B2, OR14J1, OR2B3, H4C13, CLOCK, ATF6B, NDST3, GAPVD1, POU5F1, C4B, LRFN5, H3C6, FURIN, RBX1, HLA-C, ZCCHC4, HSPA5, SLC25A20, H4C3, GPX6, RFT1, OR2H2, BAP1, PER1, ZSCAN31, CTNND1, PTPRD, BTBD18, H2BC3, H2BC13, HCN1, ZBTB12, ZNF184, ZNF322, C4A, CHD3, XPNPEP3, SCAND3, CCHCR1, H2AC15, MAIP1, H2AC6, ZSCAN16, KLHDC8B, CIMIP7, PRKAR2A, CTC1, ITIH4, AMT, SFMBT1, MEF2C, PBRM1, ZSCAN26, UBA7, ZKSCAN8, H2BC14, CAMKV, H3C12, RPP21, LAMB2, TRIM39, MICA, ZNF391, MUSTN1, BAG6, SCAI, BTN3A1, SV2B, OR2J3, H4C9, H2BC15, TRIM27, BTN2A2, TRIM39-RPP21, ARRDC3, H2BC12

Column: 41593_2026_2419_MOESM4_ESM.xlsx-S20_-_Geneset_FET-Unnamed_34; 41593_2026_2419_MOESM7_ESM.xlsx-Fig3c-Unnamed_28
Genes (63): YWHAB, H1-1, TMEM107, SCAI, ALOXE3, LAMB2, H4C2, H4C1, NMU, AURKB, TSNARE1, NCKIPSD, ESR1, HFE, FURIN, IP6K2, QARS1, ST13, HCN1, HDDC3, USP19, UNC5D, PSMG1, IMPDH2, UNC45A, NUP205, MEF2C, SFMBT1, TOMM34, BRWD1, H3C2, CNOT4, LRFN5, CLOCK, PER1, FES, PDCL2, CELSR3, PABPC1L, QRICH1, RFT1, H2BC3, ZNF804B, STPG2, SEMA6D, TEX47, LSAMP, DNAJB7, XPNPEP3, H2AC4, PRKAR2A, HES7, MAN2A2, PPP6C, SLC39A8, H3C3, DENND1A, H1-2, FOXP1, CSRNP3, VAMP2, BORCS6, H3C1

Column: 41593_2026_2419_MOESM4_ESM.xlsx-S20_-_Geneset_FET-SCZ_GWAS
Genes (105): DLGAP2, SLC9B1, EPN2, PCNX3, KIAA1549, ACE, MAD1L1, PDIA3, BNIP3L, PAK6, CACNA1C, MAPT, SP4, ADGRV1, SGCD, LRRC4B, PDE4B, EMB, PSMA4, NRIP1, TSNARE1, IL1RAPL1, TXNRD1, CYP7B1, TMTC1, PCDHA2, PLCH2, MYO19, PJA1, ZNF823, KANSL1, IMMP2L, OPCML, CRHR1, FURIN, IRF3, HYI, SF3B1, DARS2, ATG13, NXPH1, SACK1D, GRIN2A, DDHD2, NAB2, INO80E, MOB4, GPM6A, ASPHD1, ZNF804A, ZNF835, CALN1, THAP8, LSM1, GABBR2, MAN2A1, CSMD1, PTPRD, WDR76, SNAP91, DPYD, BCL11B, C12orf43, SLC4A10, DNAJA3, PCGF3, NEBL, KLF6, GALNT17, MSI2, CNTN4, DCLK3, CUL9, NDFIP2, AKT3, GRAMD1B, RNASEH2C, MRM2, CREB3L4, ACTR1B, FAM216A, ENOX1, WSCD2, DCC, EYS, GRM1, CLCN3, R3HDM2, PCCB, NLGN4X, NEGR1, PCDHA8, MLXIP, MAPK3, GATAD2A, FAM114A2, EMX1, CISD2, ATP2A2, SETD6, THOC7, TRPC4, BCL2L12, SLC39A8, RERE

Column: 41593_2026_2419_MOESM4_ESM.xlsx-S35_-_CNV-hcOCDCTD_34
Genes (7): ULK1, CHD8, TTC21B, LPIN1, JAK2, ZMYM2, ACACB

Column: 41593_2026_2419_MOESM4_ESM.xlsx-S35_-_CNV-SFARI1S_420
Genes (54): INTS1, TRIP12, CHKB, TM9SF4, KCNH1, FBXO11, RAD21, ANKS1B, TTN, POGZ, KCNQ3, CTNNA2, NRXN1, TCF20, KIF1A, CDK13, NUP155, CHAMP1, POLR3A, KMT2E, TRPM3, CACNA2D3, MYT1L, CNTNAP2, ZMYM2, YWHAG, CYP27A1, CUX2, LZTR1, TEK, AUTS2, PPP3CA, RIMS2, CELF4, HDAC4, SIN3A, ZFHX3, DPYSL2, SHANK3, EEF1A2, ASH1L, USP7, TBCK, FOXP1, TSHZ1, DIP2A, SGSH, POU3F3, PABPC1, GRIN1, EHMT1, ANKRD17, GALNT2, CORO1A

Column: 41593_2026_2419_MOESM4_ESM.xlsx-S35_-_CNV-hcASD_255
Genes (46): TRIP12, DIP2A, HAPSTR1, ZMYM2, CTNNA2, PCSK2, PLXNA1, CUX2, BTG3, CELF4, PIK3CA, MED23, DIP2C, POGZ, CHD8, CORO1A, SHANK3, MLXIP, CACNA1D, GABRA1, HDAC4, INTS3, SIN3A, NRXN1, PRDM16, SNRNP200, BCL9, KCNMA1, PAPOLG, DPYSL2, FOXP1, EHMT1, CENPV, YWHAG, KCNQ3, PPARG, AMH, AP3D1, KCNH7, CDK13, TCF20, FBXO11, MYT1L, AUTS2, ASH1L, GABRB3

Column: 41593_2026_2419_MOESM4_ESM.xlsx-S35_-_CNV-hcSCZ_34
Genes (6): PCLO, ZNF136, OR4P4, ASH1L, STAG1, ZMYM2

Column: 41593_2026_2419_MOESM4_ESM.xlsx-S35_-_CNV-OCD_dnLGD_151
Genes (34): TLN2, SEC14L5, SDF4, COL4A3, CCDC150, C8orf48, MALRD1, STAG1, COL22A1, JAK2, PDE4DIP, TTC13, LPIN1, TTN, MYT1L, SF3B3, GLRA1, OR4X1, RNH1, FBXL17, ABCB5, HDAC4, HRG, ZMYM2, ABCC1, CHD8, DMXL2, FARP1, AP2B1, SYNRG, AFF1, TTC21B, ULK1, GALNS

Column: 41593_2026_2419_MOESM4_ESM.xlsx-S35_-_CNV-OCD_dnDam_555
Genes (108): AIRE, OTOP1, LPIN1, BANK1, LARP4B, LTN1, ZNF117, GGT6, ZMYM2, FAM13A, LRP1B, GALNS, GCA, NLRP3, ABCB5, XYLT1, NID1, ACACB, UBASH3B, YY1AP1, OR1A2, CTSB, JAK2, VWA8, RBM20, DMXL2, EXOSC7, LBP, LPIN2, PPL, SMYD3, CYP11B1, AP2B1, SIN3A, RNH1, CHD8, MMP17, USP7, MALRD1, IGSF3, CEP120, COL22A1, FBN3, NCF1, BDKRB2, TLN2, HDAC4, PLEKHO2, WHRN, NEFL, LRGUK, ZCCHC14, GNPTG, STAG1, MYT1L, SDF4, PRDM8, HRG, COL4A3, PGS1, OR10A6, SLC22A5, OR5AS1, OR4X1, NPHP3, FRAS1, AFF1, TTN, CYP2C18, TPX2, LRBA, SYNRG, CCDC150, FARP1, GAN, KIF26A, DMXL1, LAMB3, CSMD3, AGPAT5, NRXN1, PIEZO1, KDM4E, SEC14L5, SF3B3, TTC13, TEK, EXT2, OR4K17, TTC27, TTLL2, C16orf95, HELZ2, PDE4DIP, MAP3K7, TTC21B, ZNF16, SAPCD2, DGAT2, GLRA1, IFT22, B3GALNT2, TECPR2, MAP4K3, HS6ST1, SLC5A9, FBXL17, ZNF613

Column: 41593_2026_2419_MOESM4_ESM.xlsx-S35_-_CNV-CTD_dnLGD_186
Genes (41): ADCY2, KIF13A, ZNF350, SDF4, TTC21B, SYNRG, MALRD1, GALNS, DMXL2, MTFR1, COL22A1, ZNF273, GLRA1, DCAF10, CASP8AP2, MIOS, GART, FBXL17, TTN, SEC14L5, KIF7, GLIS3, MGAM, TTC13, RNF213, PALD1, FARP1, PTPN12, ROCK2, RNH1, MED23, DTX2, ULK1, UPB1, C8orf48, GADD45B, MYT1L, CLASP1, TLN2, ZMYM2, EIF2AK3

Column: 41593_2026_2419_MOESM4_ESM.xlsx-S35_-_CNV-CTD_dnDam_610
Genes (106): PCNT, CAPN10, INTS8, TECPR2, FRY, ATL2, DCAF10, VWA8, FARP1, MPV17L, B3GLCT, DGAT2, NID1, TLN2, MMP17, PRDM8, NEFL, GART, VPS54, KIF7, OR5AS1, MYLK3, CPXM2, DTX2, TTLL2, SI, C8orf48, ZNF350, MANEA, SCG5, GLRA1, MGAM, SPEG, SEC14L5, PRDM15, ADAMTS1, CLASP1, ZNF681, TMEM245, TPX2, CYP2C18, COBLL1, FBXL17, USP7, MYT1L, OR2W1, SLC12A1, HIVEP1, RNH1, TTC13, AKNAD1, KCNH1, PALD1, RBFOX1, NRXN1, AGPAT5, FRAS1, COL22A1, GALNS, SDF4, GADD45B, HS6ST1, EXT2, GLIS3, SASH1, PIEZO1, TTC21B, LBP, UPB1, ZNF273, CHDH, STK17B, BDKRB2, PPL, DMXL1, DMXL2, FAM13A, MED23, BARD1, EIF2AK3, KMT2E, ZNF16, ERCC6L2, ACACB, NCF1, FBXO15, NPHP3, TTN, NLRP3, ADCY2, MIOS, EML5, IGSF3, OR10A6, NCAPH, DSCAML1, MTFR1, POM121L12, PTPN12, GPHB5, CASP8AP2, KIF13A, MALRD1, GNRH1, ZMYM2, THSD7B

Column: 41593_2026_2419_MOESM4_ESM.xlsx-S35_-_CNV-OCDCTD_dnLGD_263
Genes (54): OR4X1, EIF2AK3, UPB1, GLRA1, ULK1, RNF213, PTPN12, GLIS3, ZNF350, DTX2, C8orf48, TTC13, COL22A1, AFF1, MED23, SF3B3, TTN, DCAF10, PALD1, CHD8, ABCB5, AP2B1, ZNF273, CASP8AP2, ADCY2, HDAC4, SYNRG, MYT1L, PDE4DIP, MALRD1, MGAM, CLASP1, MIOS, ABCC1, TLN2, SEC14L5, DMXL2, GADD45B, TTC21B, KIF7, GART, STAG1, CCDC150, SDF4, GALNS, FBXL17, MTFR1, COL4A3, JAK2, FARP1, ZMYM2, HRG, RNH1, KIF13A

Column: 41593_2026_2419_MOESM4_ESM.xlsx-S35_-_CNV-OCDCTD_dnDam_898
Genes (151): SF3B3, MAP4K3, NCAPH, FAM13A, MTFR1, KDM4E, DMXL2, ADCY2, PTPN12, YY1AP1, OR10A6, PLEKHO2, ATL2, VPS54, CASP8AP2, TLN2, VWA8, CEP120, MANEA, PRDM15, GALNS, CCDC150, COBLL1, AKNAD1, PALD1, DMXL1, TTN, GGT6, HRG, FRAS1, FBXL17, CPXM2, PRDM8, UPB1, WHRN, UBASH3B, ZMYM2, BARD1, IGSF3, NPHP3, EIF2AK3, CHDH, SASH1, LBP, ABCB5, TTC13, SLC22A5, DCAF10, LARP4B, PDE4DIP, TEK, SPEG, NCF1, OR2W1, ACACB, SMYD3, OR5AS1, THSD7B, FARP1, SEC14L5, DGAT2, LPIN2, EXT2, SIN3A, XYLT1, FRY, AGPAT5, LRBA, BANK1, KIF26A, PCNT, GCA, ZNF16, TTC27, FBN3, SAPCD2, GADD45B, CHD8, MIOS, RNH1, TTLL2, DSCAML1, CSMD3, OR1A2, MYT1L, JAK2, COL22A1, ZNF273, ZNF681, MMP17, HS6ST1, KIF13A, LRGUK, GLRA1, IFT22, FBXO15, NEFL, PPL, GLIS3, SDF4, OR4X1, OTOP1, B3GALNT2, CAPN10, LTN1, ZCCHC14, SLC5A9, RBFOX1, EXOSC7, MYLK3, MGAM, KIF7, INTS8, ERCC6L2, MAP3K7, AP2B1, TECPR2, NLRP3, MALRD1, TMEM245, HIVEP1, B3GLCT, STAG1, STK17B, EML5, MED23, NRXN1, RBM20, CLASP1, HDAC4, CYP11B1, AFF1, COL4A3, C16orf95, CTSB, BDKRB2, LRP1B, SI, DTX2, USP7, PIEZO1, NID1, CYP2C18, GPHB5, TTC21B, KMT2E, TPX2, SLC12A1, GAN, ADAMTS1, POM121L12

Column: 41593_2026_2419_MOESM4_ESM.xlsx-S35_-_CNV-ocdGWAS_functional_251
Genes (14): CADM2, MAP1LC3B, HFE, UNC5D, LRFN5, FANCL, PTPRD, ZNF804B, FOXP1, BTN3A3, OR2J2, POU5F1, MICA, SLC13A4

Column: 41593_2026_2419_MOESM4_ESM.xlsx-S35_-_CNV-ocdGWASpositional_69
Genes (5): HFE, ZNF804B, LRFN5, UNC5D, FOXP1

Column: 41593_2026_2419_MOESM4_ESM.xlsx-S35_-_CNV-sczGWAS_105
Genes (26): DLGAP2, SF3B1, MAD1L1, THAP8, PTPRD, CALN1, NEGR1, MYO19, CNTN4, ZNF804A, MAPK3, PDE4B, OPCML, MLXIP, GATAD2A, DCC, PSMA4, EYS, IMMP2L, ENOX1, PCGF3, CSMD1, PCCB, NXPH1, AKT3, BNIP3L

Column: 41593_2026_2419_MOESM7_ESM.xlsx-Fig3c-Unnamed_20
Genes (618): SHANK3, DNMT3A, ZC4H2, CSNK1G1, PDGFRB, ZMIZ1, OPHN1, TRIO, H4C3, GRIA3, HDAC8, DKC1, NBEA, KAT6A, MED13L, RPS6KA3, ALG13, PTCHD1, ALDH18A1, OCRL, SCN3A, QRICH1, ZNF711, SPAST, MACF1, SMARCB1, CASK, TSC2, DNAAF6, SOX2, ATP1A1, RAB11B, TM4SF20, SPTBN1, THRA, CDC42BPB, DDX3X, NSD1, PPP1R12A, GNAS, TSPAN7, RARB, PTPN11, TAFAZZIN, P4HB, KMT2B, TRIP12, CDH15, CNKSR2, TBL1XR1, GABRB3, CUL4B, AHDC1, THOC2, PPP2CA, PDCD10, CDK16, NACC1, YWHAG, ACTL6B, ROR2, NEDD4L, WDR26, AFF2, EEF2, PTDSS1, PACS2, CUL3, FOXP2, ADNP, KRAS, ARHGEF6, KCNC3, FOXP1, DLL1, SNAP25, PAFAH1B1, SNX3, KCNJ8, ARF1, CHRNA4, IGBP1, POGZ, WNT4, KCNA2, NLGN4X, KCNQ2, PPP3CA, CAPRIN1, FOXJ1, HDAC4, MBD5, POU3F3, TCF7L2, HESX1, CACNA1C, PAX6, ZIC1, PCBP2, PIK3R2, TUBB3, ARID2, SOX4, USP7, KCNJ6, NFIX, BCL11B, OTUD7A, PPP2R1A, ZFHX4, FAM111A, ACSL4, SON, EMX2, SIM1, U2AF2, HIVEP2, KCNJ11, RANBP2, GABBR2, SLC6A8, SLC25A4, NFIB, CREBBP, ATP6V0A1, CTBP1, KIF11, GNAO1, TCF4, EBF3, SLC35A2, SLC16A2, GJC2, SMARCA4, SETBP1, MECP2, CAMTA1, ZBTB18, BCL11A, NCOR1, RERE, PHF21A, RAB39B, SETD1A, GPC4, KMT2E, NLGN2, ATN1, CSNK2B, BPIFB6, GABRA1, EP300, CERT1, BMP2, SOX11, HPRT1, SPTAN1, PAX5, AFF3, BAZ2B, PQBP1, ASXL3, ARHGEF9, CHD8, UPF3B, RAC3, SMARCE1, CACNA1D, TAOK1, DIP2B, RNF13, MAPK8IP3, KCNK4, KDM5C, CDK8, ODC1, ABCD1, EFTUD2, SRCAP, UPF1, ZIC2, TBX1, BRWD3, AGTR2, CACNA1E, ABCB7, GNB1, KDM3B, CCNK, HCN1, TAF1, ZBTB20, ZFHX3, CACNA1H, RAB14, KAT6B, ATRX, CLCN4, SMARCA2, MEF2C, GNB2, SRGAP3, NDUFA1, RYR3, STXBP1, STAG1, EDAR, KIDINS220, KMT2D, H4C11, NAA10, STAG2, IL1RAPL1, RLIM, ITPR1, TRRAP, ZEB2, GRIN2B, CBL, MAB21L2, CDON, CASZ1, HNRNPU, PSMC5, FOXP3, SYN1, KDM6A, WASF1, KCNC1, DYNC1H1, TANC2, DLG3, MED13, WDFY3, EPHB4, SIN3A, MEIS2, TUBB2A, GIGYF1, HECW2, PHF3, VIP, NRXN1, CACNA1G, PLP1, RAI1, BHLHA9, SNRPB, PAK1, PAX8, ATP6AP2, PIGA, AFF4, PHACTR1, EHMT1, CDKL5, SATB1, ARHGAP35, GFAP, PCGF2, DLL4, EBP, MAOA, SETD5, PPP2R5D, ZDHHC15, SCN1A, FOXG1, CAMK2A, NRAS, SLC2A1, CNOT3, TBX18, UBE2A, SIK1, PURA, PHF12, ZDHHC9, RAB11A, AUTS2, WDR37, BRD4, FBXO11, KANSL1, AIFM1, TWIST1, GRIN2D, COL4A2, BRSK2, NAA15, LAS1L, TIMM8A, RBM10, ANKRD11, TUBB, MAP2K2, NKAP, NR3C2, AGO1, LZTR1, KCNMA1, FTSJ1, HNRNPK, DSCAM, CD96, CSDE1, DHDDS, RRAS, TGIF1, BPTF, SOS2, IFIH1, TWIST2, PRKD1, SLC1A2, LEMD2, GRIA2, KRIT1, CHRNB2, ACTB, DMD, FRMPD4, PDHA1, TUBA1A, IDS, NRXN3, FGFR1, SOS1, TSC1, ASXL1, CHD3, RALGAPB, RAD51, CHRNA2, SET, SLC9A9, PDE10A, GRID2, CDC42, TUBG1, PRPF8, CDH2, NUS1, SLC6A1, HPD, NR4A2, PBX1, BCORL1, SRSF1, RAF1, YAP1, FRMD7, SCN1B, ZNF148, TCF20, OFD1, KIF5C, YY1, TSHZ3, SHOC2, TRAF7, SPEN, KCNT1, TBR1, SIX3, GABRB2, SMARCC2, ASH1L, FBXW7, NONO, MAGT1, EEF1A2, SRP54, HCFC1, KDM1A, MAGEL2, MTF1, KCNQ3, CIC, NIPBL, CHAMP1, PHF8, SKI, GLI2, GDI1, MID1, EZH2, CCND2, EMC1, KMT2C, EPB41L1, RORB, AFG3L2, MAP2K1, ARSL, PHOX2B, HNRNPH2, MIB1, MN1, ZMYND11, KMT5B, DHX30, SCN2A, TUBB4A, GSPT2, EIF5A, ARCN1, NF1, HSD17B10, H2AC6, GATAD2B, ATP6V1B2, NFIA, KCNB1, MTOR, FBXW11, CAMK2B, ZNF462, MAGI2, GLI3, UBTF, BRAF, LRP2, TLK2, NALCN, PUF60, GRIN2A, SETD1B, L1CAM, SCRIB, FLNA, ZNF599, SPTBN2, NR2F1, TET3, TUBB2B, MSL2, KLHL15, NSD2, SYNGAP1, KCNK3, PRRT2, SMC1A, PACS1, RAC1, ANK3, DLG4, PSMD12, VAMP2, FMR1, KDM5B, CLIC2, MAPK10, HNRNPD, MAF, ANK2, DYRK1A, KIRREL3, RPS23, PCDH19, DNM1L, ARID1A, ANKH, COL4A1, SMC3, OTX2, RHOBTB2, SHANK2, HK1, DDX23, QKI, RNF113A, BRPF1, NCKAP1, ZNF292, PTCH1, SRPX2, MYCN, RORA, PGK1, CUX2, ARID1B, SYNCRIP, USP9X, MED12, SMARCD1, KLF8, EED, PIGU, ASXL2, NOVA2, KCNN3, STX1B, SHANK1, GMNN, RIT1, SRRM2, NPM1, EIF2S3, IRF2BPL, ERMARD, KCNQ5, RFX3, GRIA4, NKX2-1, TMEM63A, OGT, CTCF, SHH, H1-4, CTNNB1, POLR2A, AP2M1, CDK13, RPL11, KIF4A, NR1I3, ADAR, CLTC, BCAP31, FGF12, ATAD3A, KCNH5, NLGN3, LGI1, DNM1, PPP1CB, CHD4, DEPDC5, RIMS1, HRAS, DCX, LAGE3, KIF2A, COL6A1, NRXN2, ATP1A3, SAMD9L, DHX16, GIGYF2, THAP1, CACNB4, ARX, DMPK, KIF1A, WDR45, MYT1L, SCN8A, TRPM3, DPF2, GRIN1, OTC, HUWE1, DPYSL5, SUZ12, SETD2, ACTG1, UBN2, VCP, SYP, NTRK2, AR, NEXMIF, HNRNPR, ATP7A, SOX5, AP1S2, KCNT2, ADCY5, RAD21, SYT1, POLA1, KCND3, KMT2A, PAK3, CCDC22, WAC, GNAI1, MORC2, MYH10, ZMYM6, FBXO25, DEAF1, CSNK2A1, CACNA1A, SMS, SOX3, PTEN, CHD2, KITLG, UBE3A, KCNH1, PHIP, PPM1D, SLC9A6, FZD5, HMGB3, FBN1, SATB2, RRAS2, MAST1, CHD7, MSL3, KDM6B, TINF2, IQSEC2, AP2S1, ZMYM2, PRR12, GABRG2, RALA, USP27X, DDX6, NDP, CNOT1, ZNF713, PHF6, GCH1

Column: 41593_2026_2419_MOESM7_ESM.xlsx-Fig3c-Unnamed_21
Genes (102): PTEN, SIN3A, TRAF7, DYNC1H1, SHANK2, KMT5B, ZMYND8, KMT2C, PAX5, SRPRA, ASXL3, GNAI1, SLC6A1, PPP1R9B, HDLBP, GFAP, CHD8, RAI1, MED13L, TCF4, GABRB3, ELAVL3, PPP2R5D, NACC1, UBR1, PHF12, TCF20, DSCAM, EIF3G, KCNMA1, CORO1A, KCNQ3, ADNP, WAC, NUP155, RORB, CTNNB1, LDB1, PTK7, VEZF1, CACNA2D3, ARID1B, SPAST, CHD2, SCN1A, NCOA1, SMARCC2, SHANK3, TLK2, STXBP1, MKX, KIAA0232, IRF2BPL, TEK, LRRC4C, DYRK1A, MBD5, AP2S1, PHF2, CELF4, DIP2A, GIGYF1, HECTD4, ANKRD11, KMT2E, SYNGAP1, TCF7L2, NSD1, TBL1XR1, TRIP12, NR3C2, MYT1L, NRXN1, PPP5C, TRIM23, POGZ, KDM6B, PRR12, SKI, ASH1L, FOXP1, SCN2A, GRIA2, GRIN2B, PHF21A, TBR1, TM9SF4, RFX3, CACNA1E, TAOK1, DNMT3A, DEAF1, GABRB2, KDM5B, ANK2, SATB1, BCL11A, FOXP2, CREBBP, MAP1A, SETD5, DPYSL2

Column: 41593_2026_2419_MOESM7_ESM.xlsx-Fig3c-Unnamed_23
Genes (134): SLC6A1, CASZ1, CHD2, CUL3, PPP2R5D, AP2S1, EBF3, HNRNPD, ANK2, MED13, ZMYND8, BRSK2, ZBTB21, SATB2, PHF12, SYT1, PAX5, TRIP12, SETD5, PAPOLG, ANKRD11, ITGB4, TM9SF4, IRF2BPL, KCNQ3, TCF4, GIGYF1, LDB1, TBR1, SHANK3, RAI1, TLE3, TSC1, PSMD6, ASH1L, MBD5, ATP2B2, UBR1, NUP155, APBB1, BCL11A, WAC, PRKG2, MIB1, HNRNPUL2, TANC2, PHF21A, DMWD, RORB, KIF5C, CTCF, QRICH1, WDFY3, ASXL3, MARK2, DEAF1, SOX5, ARF3, EPOR, G3BP1, TERF2, FUBP3, GRIN2B, MYT1L, POGZ, EIF4E, KMT5B, SPRY2, NAA15, CPSF7, CAMTA2, EHMT1, FOXP1, CORO2B, ARID1B, KMT2A, KDM5B, PLXNB1, RFX3, CTNNB1, PTEN, DMPK, MED13L, PSMD11, GABRA1, MAP1A, MKX, PHF3, VEZF1, ANP32A, PRR14L, SRPRA, CAPRIN1, RUNX1T1, TLK2, MSL2, ABCE1, GRIA2, AUTS2, SETD1A, GNAI1, TBL1XR1, CSNK2A1, STXBP1, NF1, SMARCC2, MEIS2, TCF7L2, CELF4, SYNCRIP, DPYSL2, NR4A2, ADNP, CHD8, TNPO3, TAOK1, PBX1, TSHZ1, SKI, MBD6, TBCEL, KCNB1, CNOT3, SCN2A, SHANK2, ENC1, SYNGAP1, DYNC1H1, KDM6B, TRAF7, DNMT3A, DLG4, DYRK1A, TCF20

Column: 41593_2026_2419_MOESM7_ESM.xlsx-Fig3c-Unnamed_24
Genes (72): CNOT3, SCN2A, NAA15, TSC2, SHANK2, KMT2C, IRF2BPL, ADNP, SETD5, TBL1XR1, TAOK1, NAV3, CTNNB1, MED13L, EBF3, MYT1L, POGZ, SPTBN1, DYNC1H1, KCNB1, MBD5, RALGAPB, RORB, ARID1B, DNMT3A, BRSK2, CHD2, MED13, DEAF1, CHD8, KDM6B, CUL3, EHMT1, PHF21A, STXBP1, SCAF1, ANKRD11, KDM5B, NF1, SLC6A1, CSNK2B, DYRK1A, TCF4, AUTS2, TRIP12, PBX1, SYNGAP1, GIGYF1, KMT5B, EP300, WDFY3, FOXP1, HNRNPUL2, RFX3, RAI1, ANK2, TBR1, ITSN1, PTEN, TCF20, CTCF, ASH1L, WAC, DSCAM, GRIN2B, TLK2, SMARCC2, SHANK3, SRCAP, KMT2A, ASXL3, MARK2
